Paper: PMC11310969
Source: Rummagene, which extracts columns of genes from supplementary tables. Genes are given as human symbols even where the study used another organism, and not in the table's order.

Column: animals-14-02243.nxml-Table_1-Gene
Genes (7): GAPDH, NOX4, CAT, GPX1, SOD1, HSPA1A, NOX1
